Paper: PMC3989252
Source: Rummagene, which extracts columns of genes from supplementary tables. Genes are given as human symbols even where the study used another organism, and not in the table's order.

Column: pone.0094960.pdf-2-Family
Genes (10): ATP5PF, F10, F11, F12, F2, F3, F5, F7, F8, F9
